Gene lists read by software from the paper's tables and supplementary files (Rummagene). Names were converted to human gene symbols, whatever the organism studied; row order is not kept.

Genes (1840): AP3S2 RAB9A PRCP NAF1 PSME2 NEMF USP11 BAHD1 STX17 RC3H2 KCTD17 WWP1 FNIP1 BAZ2B SYTL3 ANAPC16 MARCHF3 BIRC2 SIRT2 DCLK2 CHMP3 GZF1 SULT1C2 RNF170 GABARAPL1 WDTC1 PSMC3 PRKAA1 ADAM8 GJA1 SCARB2 NSMCE1 IRF2BPL LITAF RNF38 ZFYVE1 RNF148 FEM1A TRIM67 AP3D1 TSPAN1 SNX16 ERN1 UBE2V2 UNC93B1 SH3GL2 OTUB2 CCL20 ZBTB43 FOXO1 UBE3D CDCA3 ARSB CXCR4 RBCK1 TRIM64B ALDOB MPO MBTPS2 CUL7 CUL9 COMMD4 EIF2S1 UBE2T VCP POMP FBXL14 AP1M2 RANBP2 CYB561A3 CPVL TM9SF1 MFSD12 FBXW9 MKRN3 UBOX5 SGK2 BCL6 KIF2A TRIM77 USP35 MINDY4B ANXA11 UBE2E3 TAB3 MLST8 TRIM13 DPP4 BORCS7 THBS1 FBXL4 NPRL3 OTULINL SIAH1 ZBTB6 UBTD1 PSAPL1 KCTD14 PSMD10 BTBD8 KLHL32 FBXO25 PSMB5 MAN2B2 SCAF11 MAP1LC3A USP2 KLHL40 FASLG KLHL11 GNB1 BCL2 FBXW5 GTF2H2 TRAF5 PSMB1 COMMD6 TNFSF10 ELOB LAPTM5 VAMP7 ZBTB18 MAP2K7 UCK2 DPF3 PHF7 RNF122 UHRF2 MARCHF2 ITGA3 RFWD3 BIRC3 TPCN2 FYCO1 RELA VMP1 MARCHF7 KLHL13 SPHK1 UBE2G2 USP48 FBXL19 KBTBD3 USP34 CTSG KLHL15 WDR48 FBXO17 PNCK ANKRD13A CRY1 VASN CCKAR COPS5 GALNS AHNAK PHF23 BTBD3 AP1B1 GALC UBE2L6 CTBS USP42 DNASE2 STARD3 PSMD6 KCNC1 BTBD16 AGA SLC48A1 ZUP1 PSMB6 MTOR COMMD7 PEDS1 DDB2 RNF223 FBXO21 BTBD10 MLC1 HECW1 UBFD1 PON2 CUL1 ZBTB41 TRIM5 ATP13A2 PIAS4 SPOP UBL5 LAMTOR2 CUEDC2 ATP6V1C2 USP18 KBTBD7 USPL1 RSPRY1 HEXB MUL1 KCND1 GRN BRCA1 PSMA7 AP1S2 FBXO11 DCUN1D2 APOL1 DEPDC5 DCAF11 PTK6 BAG6 VPS33A KICS2 PI4K2A CAMK2D EEF2K DNASE2B MARK4 ATP6V1D USP31 RB1CC1 MKRN1 GRID1 CAPN2 ENPP1 FUCA2 HLA-DMB PHLDB2 SPG11 DNM2 COPS6 ZNRF3 CCL2 FKBP1C RILP PF4 TRAF7 KLHL4 UBE2G1 CAND2 UBE2R2 PGAP6 SLC17A5 FBXO30 PCGF6 TOM1L1 RNF144A NFKB1 TRIM28 AP1S3 RRAGC USP28 MYL11 ATP6V0D1 SLC2A13 KCTD6 ADA2 ENPEP GNAI3 FKBP1B RAB27A ASB11 BTBD7 MID1 MINDY2 FBXL2 PDC NOAZFP DDI2 RNF149 TP73 PHF10 TRIM6 BORCS5 ITGA6 ELOC RNF25 KLHL41 DTX4 DOC2A KLHL6 SRC ZMIZ2 MCOLN3 HECW2 KCNG4 DTX3 RNF14 PRPF19 KLHL30 PPP1R15A DTX2 TP53INP2 AUP1 PRKAR1A KLHL3 AP3B2 GLA USP36 OTUD1 TRIM3 FKBP1A PEX3 NUAK1 MIB2 AP1G2 CLN5 LRBA PSMD7 DEF8 EGF DCAF4 GPR137B TMEM63A ZBTB8A BFAR USP17L13 ZBTB24 RNF213 SCARB1 USP37 FGB MEFV PSMC2 RAB1A KBTBD12 KLHL42 FBXL5 USP10 WWP2 ANKUB1 ATG13 MYSM1 ITGB4 KIF5B HLA-DOB RNF112 MARCHF11 GLB1 NCSTN LZTR1 GM2A HERC6 FOS RNF41 NAMPT LDLR NAGPA SLC35F6 PELI2 CPSF1 FAS AMFR ARSD NSMCE2 GPR143 DCAF7 ADA PSMD3 ZRANB1 UNK KCTD1 ARNT PRPF8 CAMK2G EEA1 NBR1 UBE2Z PLK4 RUFY1 ITCH ZBTB3 KLHL21 TMEM192 PSMD5 ELANE KCTD3 HEXA GNAI1 FBXL20 SMURF2 ATG9B ZMIZ1 RNF7 CTSH NFXL1 FAU ANPEP SIAH2 TRIML1 PLEKHF1 MEAK7 SEM1 TRIM51 WDFY3 KLHL1 CALCOCO2 STX8 KMT2C PSMG4 MGRN1 PDZRN3 VPS33B MEX3D RDH14 USP7 ABCA3 PHF21A BARD1 HYAL1 NAPA HDAC6 FBXO15 UBE2D1 FBXL13 RNF214 SHARPIN KRTAP5-9 NDUFC2-KCTD14 OTULIN ADRB2 USP49 WDR45 RNF141 CBLB FAM9B UBE2U GGA3 FBXL3 ANKRD27 LNX1 ASB5 PLD3 MYO18A NDUFA3 BLOC1S1 FEM1C ASB4 PSME3 KCNF1 PTEN PRKCQ FBXL15 NUP62 USP46 CAMK1D STX7 UBA52 ERCC8 ZNF592 SPNS1 HR KLHL28 ATG4B KCTD15 ZBTB10 DCAF17 RMND5B PLBD1 FUCA1 KDM5D SHKBP1 LNX2 LAPTM4A USP29 AQP2 PSMB8 MDM4 CLTA BORCS6 HACE1 MPND TRAIP CASP3 RCHY1 AKT3 CD74 CCZ1 PIAS3 ZBTB40 GNB2 GPR155 TRIM59 CTSF UBXN1 HGS ZFP91 OTUD7A SLC26A11 LRRC41 CBL TMUB2 STK11IP TMBIM1 RNF8 TNFAIP3 KCNG1 TRIM49 AP3S1 RING1 FZR1 CST7 LMO7 UBE4B ANAPC2 ABRAXAS2 STX3 PSMA6 PPT1 UBE2O ASB6 ASB1 MLLT10 CAMK1G OBI1 CD164 PSMD12 PSMD4 TRIM2 RNF138 CFLAR ROCK1 KCTD8 CTSO PEX2 ZSWIM2 SAMTOR CDKN1B TRIM27 KCNE2 TMEM74 KMT2D MEX3C KMT2B GTF2H2C UBE4A WDR11 ALG13 ULK3 SFTPB ZFYVE19 FBXO44 CTSK MIB1 FBXW11 HYAL2 RB1 VPS41 SYTL4 ASB10 HECTD1 FBXO36 USP17L10 NLRC4 MCOLN2 P4HB SNRK RAD23B LAMTOR1 ERBB2 COMMD3 ATP6V0A1 RNF123 DCAF8 NPC2 MFSD8 ZNRF1 DTX3L PRKAB1 TP63 ARF1 HCK NRG3 FBXL16 UBXN7 USP54 PINK1 PRICKLE3 CRHBP GNAI2 ATXN3L RNF167 PLA2G4E DTL SLC38A9 RAG1 FBXO41 PSMB9 TUSC1 ASB18 BAP1 PCSK9 SLC2A8 CTSW TMEM9 RNF157 TRIM22 KCMF1 HDAC1 TLR3 NSF ZFAND5 VGLL2 TRIM38 TRPC4AP HIF1A PPT2 CTSZ RPTOR UBQLN2 FLOT2 DCAF15 KCTD11 TRIM63 KCNRG TMEM97 CAPNS1 CDC26 ZBTB1 SOCS1 KIF15 GGA1 TNIP2 MARCHF4 LAMP1 ANAPC1 NSFL1C FBXL12 RNF212B FBXO46 LIPA FBXL17 ABTB3 XIAP TRIM7 PRTN3 MAP1LC3C TRIM62 ASB14 TSG101 KDM2A LTF ATP6V1F CDC16 TRAF2 FOXO3 NEDD4L PHF19 FAF2 JADE3 UBR1 HLA-DPA1 CDC27 PSMF1 MYLIP RUBCN ATG4D MNAT1 VHL PHRF1 LONRF2 SPOPL BMI1 PSMD14 RNF24 FEM1B CCNF ARRB1 ZNRF2 UBQLN1 CD46 PPP1R11 PRSS16 AP4B1 ANAPC7 OCA2 HECTD2 SLC37A3 ATP6V1G1 UFL1 PIP4P2 AP4E1 LRR1 IFNG STAMBP SGK1 PSME1 ATP6AP1 IL24 CACUL1 SAR1A VPS16 RNF130 DRAM1 FBXO43 GOT1 HLA-DQA2 USP43 DRAM2 RNF139 AP1S1 USP9X RNF175 ZMYND11 USP17L5 NOSIP BRAP BTBD9 COMMD1 RFPL4A DCST1 CD1B FBXO40 UBXN11 EIF4G1 AREL1 SLC29A3 ATF6 E4F1 LONRF3 GPLD1 UBE2J2 SPRTN ZBTB37 WSB1 MINDY4 HERC2 ABCA2 SLC12A4 RNF150 TTC3 FBXO7 ARL8A COMMD5 BRSK1 TCAF2 CALCOCO1 MYNN MYO7A LMBRD1 SUPT20H ZFAND3 EIF2AK3 EEF2 WDR41 RNF121 GAPDH KLHL35 HRC USP17L21 SLC39A4 KCNG3 HSPA5 STAM KCTD2 GNA11 AP3B1 JADE1 FBXO28 FBXO38 UBE2C COP1 UBE2I LHCGR HECTD4 PSMG1 NSD2 FBXO31 M6PR ASB7 ZNF547 PELP1 PEX10 CNOT4 RNF215 ACP5 COA7 PRICKLE2 KCTD12 TRIM15 TXNDC5 CHD5 MID2 UBE2E1 CD300C SMPD4 ZBTB39 SHPRH MEX3A MTF2 UBE2K ZBTB7B VPS35 BAZ1A CAMK2A FBXO9 KCNA2 CCNB1IP1 KLHL2 UBR3 ASB13 ITM2C DCUN1D1 DNASE1 UBE2H PLAA USP51 USP38 NAGA UBE2F TRIM65 YOD1 RFPL2 ATG7 REV1 UBE2W WDR59 SLC36A1 ZBTB33 TP53 PARP11 USP17L11 TRIM68 RAMP3 PSMD13 EIF5A SESN2 FANCL HSP90AB1 TRIM16 CHIT1 RNF135 RRAGA ATG9A VPS4B CAPN1 ZBTB49 OSTM1 CHMP4B DTX1 KCNA7 NEURL2 RAB24 ANAPC13 RAB40A KBTBD8 ZBTB46 UNC13D ECE1 TOPORS RNF114 PIAS2 RNF111 GNB4 SLC15A1 COMMD9 CTSC NEU4 ACP3 SH3RF3 RTEL1 VPS36 ATP6V1B2 PSEN2 TRIM31 USP17L2 RPS6KB2 TNFAIP1 FBXO2 RNF39 NCCRP1 RAMP2 KCNB1 RNF216 CBLC HLA-DMA EPDR1 MYC PSMD8 ULK2 UBE3A USP6 PSMD1 KLHL36 TRIM49B DNAJB1 BLTP3A ATRX RNF207 PML KCNA6 TMEM129 KCNC4 KCNA3 P2RY2 WIPI2 TRIML2 HERC1 ASB8 ABCA5 GPR137 RNF151 KLHL7 ZBTB9 SQSTM1 TRIP10 RPS27A TRIM54 ZBTB12 LPXN ARMC5 GGA2 ANAPC11 USP9Y UCHL5 KBTBD6 IL4I1 CASP8 CTSD TULP4 KCNA4 USP22 POLH TMEM92 DCAF1 RNFT1 BAK1 PSMB2 PAX2 HLA-DRB1 KCTD20 FLCN TRIM25 SKP2 RAC3 USP1 HLA-DOA PSEN1 RNASE6 TRIM55 CTSL VEGFA VPS39 FBXL18 NACC2 ZC3HC1 PEA15 AP3M1 CAMK1 USP13 TRIM23 HERC4 TAX1BP1 DNAJC5 RMND5A HLA-DPB1 SERINC2 DNAJC13 COMMD10 TLR7 SOCS2 POLI MARCHF10 VPS11 ANKFY1 KCTD9 HLA-DQB2 USP30 SAE1 UNKL RAB40C BRPF3 ANAPC15 LRP1 UBR5 RAB40B UBE3B TRIM8 RNF182 NDFIP1 HPSE TRIM74 TRAF4 TNIP1 KCNS3 LAMTOR4 DCAF6 KCTD7 CXXC1 RNASE2 USP24 TBK1 KLHL31 KDM5C KLHL5 GNAQ COMMD3-BMI1 UBE2QL1 TMEM127 NSMCE3 TRIM39-RPP21 RAB2A RFPL4B NEURL4 KLHL18 NOS1 FNIP2 SOCS6 ABTB1 UBAC1 SLC11A2 ARSA SF3B3 BNIP3 FBXO4 FBXO48 VCPIP1 PJA1 EIF3H UBE2L3 UBE2Q1 MTMR14 PAAF1 PHF20 HERC5 MUC6 ZBTB47 TIAL1 RNF181 SYT7 KDM1B RNF11 CAND1 ATG12 JOSD1 TRIM71 SH3RF1 ECT2L ZFTRAF1 TPR STAMBPL1 RHEB ERO1A ATP5F1B KLHL34 KLHL27 BTBD1 ANKRD13B UBXN2A C10orf90 HARBI1 UBTD2 SFTPD USP19 SH3GLB1 LAMP3 SOCS4 MANF FBXO22 KCTD19 SH3KBP1 KCND3 HERPUD1 MDM2 TRIM26 USP17L17 ATP6V1A PCGF3 DCAF10 P2RX4 BIRC7 CUL4B MMD FAF1 KCNA5 LTN1 RAB7A PCYOX1 FBXO42 ARSG UBE2D3 CUL3 KLHL26 MARCHF9 ZBTB42 PHF11 DNAJC6 USP21 KCNV1 MARK2 RNF40 GABARAP RNF212 RAC1 ATG10 KLHL20 TRIM60 WDSUB1 RABGEF1 SOCS5 CLCN5 PSMD9 NDFIP2 RNF13 SKP1 TRIM46 HIC1 TRIM42 PIAS1 PSMC6 ASB16 USP39 PSMC4 USP12 HECTD3 GIMAP5 IVNS1ABP TRIM9 RNF20 G2E3 IRF2BP1 VAMP4 RNF180 USP17L29 NEURL1 GNPTAB TLR9 NPPA NHLRC1 TRAF6 ZBTB38 PSMD2 SENP2 CLTCL1 RHBDD1 ELOA FBXL7 TRAF3 DCUN1D5 PHF1 RNF166 HAUS7 CGRRF1 CISH RAD23A SLC66A1 UBA3 FAN1 MON1B USP44 DLC1 RNF125 KBTBD13 SLC44A2 SNAP23 RFPL3 RRAGB ANK3 ZBTB20 TRIM72 ITFG2 CLTB NRG2 LAPTM4B KLHL22 ZBED1 RNF169 ATP6V0C UBL3 MARCHF5 JADE2 TRIM11 ITGB1 BNIP3L ABTB2 LNPEP GC UCHL3 CDC34 EIF2AK2 DZIP3 PHF14 FNBP1 TOM1 FBXL6 ATIC TRIM73 PHF2 UBAP2 GAN PIP4P1 TSPAN8 FSD1L KLHL10 MARK1 DDI1 DIRAS3 ANAPC10 TFEB USP45 ZNF598 PSMB7 ASB2 ABCB9 MED8 SPACA3 SLX4 STK11 TRIM24 RACK1 PSMD11 LGR6 OTUD5 FBXW7 ATG3 KCNA10 ZBTB35 SORT1 BCL2L1 KBTBD4 CST3 NRG1 BABAM2 PJA2 TRIM45 PHF21B SIDT2 SGSH STK36 GGH MAPK8IP1 NEDD4 SLC30A2 GLMP BRPF1 STS BTBD2 TCIRG1 ARL8B RHOBTB2 ANAPC4 CREG1 CTSB DAGLB PELI1 PHF8 EPS15 PIKFYVE ATG101 NSD1 ZBTB45 SIAE ZFPL1 GBA1 MIOS CHID1 GNPTG CUL5 CXCR2 RFFL SLC11A1 SMPD1 ATP11A CDKN1A CHD4 RCBTB2 TRIM41 ZBTB21 MANBA PCGF1 SMCR8 TRIM4 TRIM50 RSF1 TPCN1 SYVN1 DCUN1D4 INTS12 GOPC UBA6 RAB5C WSB2 ATP11C AKTIP USP53 FBXL22 OTUD6B SGK3 KDM7A RNF126 RUBCNL UBA7 PRICKLE1 KCNS2 ATG16L1 SMURF1 LMTK3 GUSB LGALS3BP BTD OTUD4 ZBTB4 RBBP6 IDUA OTUD6A DPP7 TESK2 FAM20C CAT KLHL38 MKRN2 ATP6V1H BAZ1B KLHL17 RAB9B GMCL1 HLTF PSMA5 ZBTB11 KCTD21 KLHL24 FBXW12 DPF1 USP32 NAPSA MARK3 UBE2B COMMD2 PCGF5 POLK WIPI1 RNF19B USP17L20 CUL4A FBH1 TCAF1 HSPA8 CANX AP1M1 SARS2 BECN1 ZBTB34 FBXO24 FBXO47 USP15 NEU1 BRCC3 TRAF3IP2 VPS18 VAMP8 NLRC5 CHFR ARK2C SLC49A4 MARCHF8 DCLK1 MARCHF6 ASB15 GAA AZU1 VPS8 UCHL1 SRGN BAG3 MFSD1 RCBTB1 GNS HPS4 STXBP2 MTMR8 ASS1 ENC1 GABARAPL2 NAE1 PRKN TNFRSF25 ZFAND6 PHF12 BACH1 KCTD18 RAB33B PHF3 SIK1 SIK2 PSMG2 UBE2V1 PDGFRB HLA-DQB1 NPC1 ZBTB7A ACP2 RNF113A VMA22 USP4 UBE2S ASB17 TRIM64C UBR4 ST13 LRSAM1 SCEL IDS KBTBD11 RGS19 NEURL1B UBXN2B TRIM14 UBE2J1 ZBTB25 RNF145 RNFT2 MAPK1 KCNA1 RNF103 EIF4EBP1 RNF220 ASB9 OIT3 VMA21 FBXO34 UBE2D2 CYLD HLA-DRA KLHL12 SPSB4 PSAP PSMB4 LGMN FBXO5 TNIP3 DAPK1 CCZ1B CBLL2 SPSB2 BAG1 BCL10 KPTN WRNIP1 UIMC1 CTSA RNF187 C2 CRBN KCTD13 KLHL14 KCNG2 HERC3 SMPDL3A PLD1 AKT1 CTRB1 PLA2G4F TFE3 HUWE1 OTUD3 RNF32 TRIM52 PSME4 FLOT1 PSMC1 NPLOC4 DNAJB9 IRGM ATXN3 KDM2B RAB14 PSMB11 KCTD10 TYR MSL2 TRIM35 ATP6V1B1 AP4M1 DCAF5 COMMD8 MARCHF1 ILRUN PTGDS KEAP1 UBE2N PDZRN4 CCIN RNF17 CASP4 KCNE1 CALCRL MYH1 MYCBP2 ZNRF4 MAPK8 RFPL1 RBX1 RNF146 RNF185 PELI3 FBXW4 ZFAND4 RMC1 SNAPIN TSC2 STAM2 ISL1 DCAF13 UFC1 ATP6V0D2 ATG14 KLHL8 USP40 UBE2D4 BTBD18 FBXO32 BTBD17 UVRAG ZBTB17 EGFR MAEA STK33 USP5 UBAP1 FBXO8 FBXO39 CAMKK2 AMBRA1 UBE2Q2 KBTBD2 HIC2 TRIM32 ADRM1 RHOBTB3 TRIM69 USP17L19 ZNF185 KCTD4 MEX3B TRIM56 SZT2 MAP1LC3B KLHL33 LAMTOR5 SLC15A3 BRSK2 RNF34 BIN1 PIK3C3 CD63 PSMB10 RNF224 RNF113B IKBKB KLHL25 IFITM3 NFX1 BACH2 AP4S1 RFPL4AL1 BIRC5 DCAF12 ATG2B CLCN6 GDAP2 FBXO3 ATG5 TPP1 KCNB2 WDR45B NAAA PEDS1-UBE2V1 ATG4A PATZ1 DCUN1D3 CTSV TRIM33 CCR2 ANAPC5 PHF20L1 PLOD1 RNF144B SPSB3 CTNS HPS1 RNASET2 BAX ABCC10 UBAC2 KLHL29 PEX14 RHOBTB1 ECPAS ATG4C TRIM48 TRIM10 TRIM61 LAMP2 RAB5A KCNC2 STUB1 FBXO10 TRIM6-TRIM34 NCKAP1 RNF43 ATG16L2 USP14 RLIM NKX2-3 TRIM29 TRIM36 BCL6B IGF2R NUAK2 ZBTB5 BTBD6 ITPR1 USP26 ZBTB16 KCNC3 TRIM43 BNIP1 ARIH1 MINDY1 PEX12 RAD18 LONRF1 SOCS3 KDM5B HSPB8 RNF44 USP47 RNASE1 DCAF16 MAP3K1 UBA1 SCPEP1 ZFYVE26 RNF2 RRAGD ATP6V0A2 DAPK2 USP25 AKT2 FBXW2 RNF26 SLC31A1 PRF1 SH3RF2 CDC23 CD68 FBXW10 PHF6 TRIM17 BID JOSD2 MAPK9 ATF4 NFE2L2 TMEM106B RNF208 USP17L18 SPSB1 ENTPD4 VPS28 UBR2 PSMA8 ZBTB48 KCNV2 RAB40AL CTSE HYAL3 FBXO45 UEVLD AIRE PSMA3 HERPUD2 VAMP3 AP3M2 RC3H1 KLHL9 KAT6A FADD IBTK ATP6V1E1 TRIM39 NPRL2 RNF4 STARD3NL RNF186 CTSS PIK3R4 AP5Z1 TRIM37 RNF133 ABRAXAS1 FBXO16 SIRT1 USP17L15 FGFR3 PHF13 CHMP2B CDKN2A COL6A1 ZBTB44 PSMG3 DDB1 ASAH1 CDC20 PSMC3IP UBLCP1 TRIM49C CLTC PDIA3 HGSNAT ARMC8 KCNS1 GRID2 RNF222 PLA2G15 OPTN SLC15A4 PRKCD TRIM58 ZBTB22 IFI30 PHF5A FBXO27 FBXW8 TSC1 UBE3C RAB11A CLU PLB1 PRKAA2 TMUB1 CBX4 RAPSN ZBTB2 SERPINA1 TRIM34 FBXL8 PEBP4 ANKIB1 PRDX6 TRIM40 BIRC6 ZNF451 KCTD16 LRP2 CAPN10 CLCN7 RNF19A PSMA2 ZBTB7C EIF3F UBL4A NAGLU THOC5 RNF183 WDR24 USP8 CUL2 RNF31 EDEM1 ATP6V0A4 NAPG MCOLN1 MINDY3 ULK1 USP20 USP16 ZBTB32 KCND2 CAMK2B USP33 BTRC UBE2A ATP6V0B MMP13 CP TRIM21 NSD3 ZBTB26 DPF2 HLA-DRB5 RNF168 PLBD2 SPHK2 MAN2B1 LPL ARIH2 UFD1 FBXO6 RNF152 NACC1 RPS6KB1 LAMTOR3 UBE2M RNF217 UBE2E2 CX3CL1 DDIT3 USP50 AP1G1 OTUB1 CD1D CBLL1 SPPL2A RNF5 RAF1 PSMA4 CUBN GPC3 CPQ EVA1A PLK3 SUMF1 KIAA1586 ASB12 FBXO33 TRIP12 RNF128 UBA2 UBA5 PSMC5 HLA-DQA1 UBR7 ATG2A TMEM175 FTH1 PARP1 CASP1 USP3 TAB2 RNF6 PPIL2 PNPLA7 CD1E ATP6V1C1 PAN2 TRIM47 RNF10 MAPK3 KCTD5
Column: media-3.xlsx-UBE2D3-KO-X_GeneID

Genes (1849): RUBCNL RNF41 ATG2B OSTM1 TRAF4 IBTK FBXL17 SOCS3 CTSW UFL1 TRIM62 UBE3B CLTB ZBTB47 SMPDL3A BCL6 PRKN EEF2 CASP4 FANCL RNASE1 KLHL5 BTBD6 UBE2Z ZBTB3 LAPTM5 LRP2 RMND5B NEU1 GPR137 CACUL1 TRIM39-RPP21 NAGPA GNA11 RAC3 CBLL2 KBTBD3 SORT1 FBXO21 DCLK2 ERO1A TCAF1 CPVL TRIM22 ZBTB25 CLN5 RSF1 HSPA5 GZF1 PHRF1 AP4E1 DCAF5 RAB40AL RNF11 SLC26A11 VPS35 CPSF1 PML TRIM71 PRTN3 STX8 BLOC1S1 DPP7 GC USP9X ATF4 CALCRL MPND ABTB2 CRY1 USP45 RAF1 RNF31 JADE3 STAMBPL1 ZBTB8A ZNF280B BAG1 CCZ1B KLHL40 TMEM127 SPPL2A FBXW8 MKRN1 AMBRA1 LGR6 ZBTB17 PLAA ZNRF1 ATP6V0D1 KBTBD7 SCARB1 RAB14 PSMB1 FBXO43 ZBTB49 UBOX5 DAGLB NEDD4L CXXC1 KCTD6 RAB27A TOM1L1 UBXN7 PHF23 WSB1 UBR2 HSPB8 LDLR IKBKE PIAS1 DCAF13 DTX2 MARK4 VAMP4 ITPR1 TRIM11 CD300C KCNA5 BTRC RNF144A KLHL4 DPP4 PEBP4 VPS28 SHPRH RNF6 ABTB1 CUL4B KCTD9 BFAR HECTD2 RNF217 RBCK1 PELP1 DCAF12 KCMF1 FLOT2 CTNS ANAPC2 MTOR NFXL1 GDAP2 DDB2 PSMG1 SLC12A4 HGS GNAQ DTL LTN1 PLK4 PEX12 RFPL3 NPRL2 KCNA10 NACC2 NUAK2 CHD5 ASB9 TRIM14 NDFIP1 ZBTB18 KLHL27 ATG16L1 OIT3 RNF4 PSMB3 FBXO30 HLA-DQA2 HYAL2 USP17L2 SLC31A1 FBXL13 ERCC8 UBE2I SHARPIN UBTD2 CHIT1 ADRB2 ULK3 CD46 ITGB4 PHF6 BIRC2 ADAM8 RAB9B DNAJC13 FBXL5 ASB11 INTS12 DCST1 RAB24 PSMC4 PHF3 ZMIZ2 TMEM175 ATG12 HCK MCOLN2 KMT2B DDI2 WWP1 ATP6V0D2 STX7 RFPL4B PRPF8 ITM2C LAMP1 USP11 TRIM8 UBE2K RNF17 PRKCD RFWD3 CX3CL1 PHF20 IL24 FAF2 KCTD14 IFI30 RNF123 TP73 ZBTB7A DRAM2 MAPK9 TRIM15 EIF2AK3 PCGF5 MSL2 COMMD2 PHF13 NCSTN TNFRSF25 BCL10 SIAH2 ZBTB12 RNASE2 PPP1R11 ZBTB7C CLN3 BTBD9 KLHL15 SYT7 PIAS3 KCNC1 UCHL3 ECPAS KIAA1586 HRC ZBTB10 TRIM72 GGA2 PSME3 BIRC6 TRIM32 FAS ZBTB32 BCL2L1 CP KIF2A PSMB6 PHF2 TRIM46 ARNT ANKRD13B TOM1 ATG10 FNIP1 GALC COMMD5 TRAF5 UBFD1 MAP1LC3A BAX USP39 SMURF1 MID2 ASB12 PHF5A PHF8 DCUN1D5 PSAP FKBP1A BRSK2 CCR2 CALCOCO2 TRIM56 WDR11 BRCA1 CAPN10 TRIM24 CBL DCAF6 UBA1 PTGDS ASB18 USP17L21 CAMK2A KLHL6 PSMC3 FBXO4 ITCH NSFL1C VEGFA ZNF592 KCNV2 FBXO11 SPNS1 RPS6KB1 ARSA UBXN11 TRAF7 NPRL3 AKT2 KCTD7 C2 STAM2 ARSD STUB1 WWP2 AP1M2 HERC2 TNFSF10 HUWE1 CTRB1 GABARAP PSMB4 TMEM129 USP17L20 ZFAND3 MAN2B2 ANAPC7 BTBD10 ZBTB35 PRF1 PSME4 UBXN2B GRN UBE2T GPR75-ASB3 KBTBD4 AP1G1 NUP62 DAPK2 ABCA3 MANBA RRAGB SENP2 MAP2K7 RFPL1 TRIM63 KCND1 KLHL21 EPS15 ITGA6 KLHL11 TLR7 AQP2 KCNF1 LITAF AGA SNAP23 TRIM28 PSMD4 TRIM65 TMBIM1 OTUD6B USP53 MIB2 FBXO27 OTULINL NSD1 RFFL MTF2 ZBTB46 ZFAND4 RNF125 RNF212 CUL5 UBE2D3 RRAGA SFTPD SGK3 MEFV RANBP2 STK11IP DCAF8 RNF180 CUEDC2 ATP6V1B2 RAB1A AZU1 MPO MARK2 GPLD1 COMMD3-BMI1 PSMG2 RNF19B HERC3 CTSZ ATP6V0A4 UBR4 STS TRIM25 GABARAPL1 LHCGR KIF5B TLR9 UBE2C MARCHF9 RNF34 TAB3 CHMP4B RNF115 MUL1 TMEM63A RNF181 DTX4 FBXO32 CD1E SLC2A13 CLCN6 SF3B3 MTMR8 CDC16 BRSK1 USP19 MYLIP IVNS1ABP CD74 MARK3 UNK SPSB1 LIPA LAMTOR3 GABARAPL2 COPS6 RNF10 ASB1 LRBA EIF2AK2 SPHK2 MAEA NSMCE2 DCUN1D1 ATP13A2 EGF PLA2G4E PIAS4 CTSK FEM1C RNF8 OTUD6A FBXW9 ADRM1 PSMD12 MARCHF1 KLHL28 PCGF1 ASB6 KCNS2 CPQ SFTPB USP29 LRR1 WDR24 CDKN2A UBR5 VPS41 OPTN KDM5D RAB5A ATRX FBXO47 ZNRF2 PLA2G4F ZMIZ1 TFEB RNF223 USP17L11 TRIM52 RMND5A PSMD7 ENPEP USP17L19 RNF213 BTBD1 LNPEP NLRC4 HECTD3 UBE4A PSMA3 PSMA5 ATP6V0A2 ANAPC15 MINDY3 MFSD1 FBXO7 DTX3 USP17L17 P2RX4 EDEM1 GMCL1 RRAGC SOCS5 PSMD3 ATG2A SLC15A1 VGLL2 FBXL3 USP54 PEX3 PCYOX1 ACP2 NHLRC1 SUMF1 SMCR8 MARCHF2 RHOBTB2 GOT1 FTH1 SLC17A5 TRPC4AP HARBI1 TNFAIP3 ZRANB1 HEXA MAP1LC3B2 UBE2E1 USP48 ULK1 USPL1 AUP1 BECN1 USP17L5 FBXL16 GBA1 IL4I1 HIF1A FBXL15 USP20 KLHL20 RHBDD1 MBTPS2 RING1 DCAF4 SOCS6 USP38 RNF148 LMO7 ITGB1 ATP6V0C CAMK2D CGRRF1 KLHL29 TRIM45 PELI3 SPG11 UBLCP1 RAG1 PSMB7 ATG4A OTUB1 UHRF2 MARCHF11 NEURL4 UBR3 AKTIP GGH KCNV1 PRKAA2 SLC11A1 SOCS7 KLHL41 FBXO6 BLTP3A KCNA7 ZBTB42 LRP1 PLBD1 ELANE SYTL3 KCNG3 ARL8A PCGF3 BIRC5 BAZ2B MUC6 ZFAND5 MYNN CLTC AP5Z1 ATF6 ANXA11 TMEM97 PLBD2 CCL2 MYSM1 ASB15 KCTD18 TRIM47 ASB7 RNF26 FUCA1 NFKB1 CYLD MARCHF6 HPS1 HGSNAT CAMK1 LONRF1 RNF7 DNASE2 NOS1 TRIM13 RHEB RNF133 ALG13 VMA22 ZFPL1 ANAPC16 PEX2 HERC4 FUCA2 ASB17 ADA2 FZR1 GLA WDR59 AHNAK ZBTB33 BTBD17 KBTBD8 NBR1 SIRT2 KDM7A DTX1 UBE2W TPP1 LAPTM4B HYAL3 ARSB ABCB9 PSMD14 UBA7 USP17L18 KLHL35 RNF38 ARRB1 ZBTB45 SCARB2 PATZ1 LAMTOR1 RAB5C MEAK7 VPS39 SERPINA1 RB1 TIAL1 NSF BTBD2 USP1 TRIM54 KLHL23 CCZ1 ASB3 AP1B1 SIAE MYCBP2 OTUD1 DPF3 SCAF11 DCAF7 PHF11 MYO18A SPRTN TRAF6 VPS11 UBAP1 ATP6V1C2 ZSWIM2 SGSH PGAP6 ATG7 MINDY4 NFE2L2 GM2A FBXO36 TRIM39 SYVN1 CTSC RNF44 ENPP1 KLHL17 GNAI3 TRIM67 AP4B1 USP26 AKT3 GPR137B PARP11 MYH1 SLC48A1 USP3 ZBTB11 FEM1A PEDS1-UBE2V1 ZBTB7B KLHL18 CD164 BCL2 PRICKLE3 UBE2E2 GOPC UBA52 AP4S1 KCNB1 PRKAR1A SQSTM1 ATP6V0A1 STXBP2 KMT2D RNF170 SMURF2 FAM20C RUFY1 ZNF598 OCA2 CANX TMEM192 NAGLU MAP3K1 RSPRY1 MANF PIKFYVE UBE3A CDKN1B WDR48 PLD3 PLA2G15 RNF224 CASP3 MARCHF5 KCTD10 JOSD1 KLHL22 FBXL14 GNPTG ECE1 USP5 YOD1 UBE2QL1 POMP UBL3 AIRE MLC1 ZBTB5 ABRAXAS2 CTSD BTBD8 MAPK8IP1 USP36 CUL7 KDM5C ZNRF3 OBI1 TRIP10 USP12 TRIM50 TOPORS KLHL7 WDR45B NSD2 TMEM9 PSMD5 GNS STK11 PSMD10 USP2 ECT2L CLCN7 RNF113B CBLB STK36 NSMCE3 USP34 KLHL9 ZNF451 ARSG KCTD4 KBTBD6 FBXW5 FBXO42 ZFTRAF1 ATG13 PSMD13 NEU4 CTSB GTF2H2 LONRF2 UBL4A MEX3C PHF7 FBXO9 FBXO38 CUL2 DCUN1D2 LGMN FBXO34 UBAC2 SH3RF1 BRPF1 VPS36 KCNC4 FBXL18 UBE2G2 KCNB2 PSMA6 HLA-DQB1 CLU BMI1 DCAF16 RNF111 TSC2 ANAPC5 RB1CC1 KCTD20 GGA1 COMMD8 RC3H1 SLX4 UBE2NL CDC26 STX17 TNIP3 DRAM1 MAP1LC3C TSC1 BCL6B TNIP2 ZBTB48 USP6 PEX10 UBE2L6 WDSUB1 NKX2-3 LMBRD1 ANKRD13A UNKL NAF1 ANAPC13 CALCOCO1 CHMP2B DTX3L GPC3 PSEN1 RNF149 USP17L10 KLHL13 TRIM55 RFPL4AL1 TAB2 CAMK2B KCTD12 PIP4P2 ZBTB34 HECTD1 ZBTB4 ATXN3 LRSAM1 PSMA8 ATP6V1G1 MAP1LC3B ATG4B MLLT10 UBE2J2 KCTD5 MARCHF7 DIRAS3 TRIM33 VMA21 ASB10 DNAJC5 FBXO48 PPP1R15A MAN2B1 RAMP3 CUBN SPHK1 MIOS CBX4 FBXL8 PSMD11 RNF5 RNF150 OTUD3 KCTD8 BAK1 CAPN1 PSMD2 CCL20 THBS1 G2E3 GUSB CAMK1G TNFAIP1 DNAJB1 TXNDC5 HSPA8 FBXO5 WIPI2 RNF187 KDM1B PHLDB2 RNF122 TPCN1 CAND2 VPS4B UBE2A VCP PAX2 UBE3D RNF13 BTBD16 RNF113A ASB8 KIF15 GAN MMD CDC27 FAN1 KLHL38 USP14 ZFP91 ARK2C OTUD7A TRIM49C HDAC1 RNF43 USP24 KCTD1 CREG1 TRIM37 IKBKB CAPN2 BID COMMD6 UFD1 AP3B1 CD63 LGALS3BP DNAJC6 UBE2M PSMC6 CUL4A FOXO3 KLHL2 HLA-DPB1 KCTD16 WSB2 TPR TRIM6 RCBTB1 NCCRP1 EIF2S1 DDIT3 CD1B FBXO40 BRCC3 NRG3 TRIM51 DCAF15 NOAZFP DCUN1D3 KBTBD12 EVA1A WDFY3 NRG2 EGFR ARMC5 ULK2 CUL1 CBLC KCNA3 ZBTB37 CTSH VPS8 TMUB2 ZBTB43 VPS33B SLC36A1 PCSK9 FBXL2 KCNG2 ANAPC1 TRIM68 RNF139 DDB1 TRIM64C CBLL1 BNIP3L CYB561A3 SLC38A9 UBTD1 FNIP2 KBTBD13 CD1D ZBTB21 RAC1 SRGN HIC1 PLB1 UBE2V2 AP3B2 UBL5 IKBKG UCHL5 PRKAA1 KLHL25 VAMP7 CDCA3 OTUD5 PHF20L1 GNAI2 ENC1 LMTK3 RAB7A MAPK1 AREL1 RNF19A COMMD1 RNF220 E4F1 RNF40 ZBTB38 CAPNS1 RNF121 CDC20 TRIM58 PON2 TRIM5 SLC11A2 HECW1 ATP11C PLD1 EIF4EBP1 PAAF1 SNX16 RNF130 KDM5B HLTF ACP3 ABRAXAS1 KAT6A UVRAG NAGA UBE2S ATG3 NPC2 OTULIN KEAP1 TRIM9 ST13 SHKBP1 USP50 WRNIP1 FBXW11 RNF24 PRKCQ MFSD12 BTBD18 MYO7A PSAPL1 FOS SOCS2 RNF103 BIRC3 CNOT4 ALDOB ZBTB9 FBXL22 ATG4D FBXO17 ZBTB40 PHF21B LNX1 CUL3 USP31 UBE2D2 ARMC8 PSMB9 TFE3 TAX1BP1 PRKAB1 TRIM41 PSMC2 CTSA TMEM106B ZBED1 PSMB2 SULT1C2 GRID2 VPS16 BABAM2 TM9SF1 FBXW12 SH3RF3 REV1 RNF128 KLHL3 ABCA5 UBE2R2 USP22 CHFR PRPF19 FBXW7 ZBTB1 TRIM64B USP35 CAT NAMPT RNASE6 MFSD8 KLHL12 FBXO24 KDM2A SH3GLB1 IDUA ZFYVE1 ASB14 RAD23B PDZRN3 ARL8B ATG9A BAZ1B COPS5 BIRC7 RAB33B KCND3 MEX3B ANKFY1 HR FBXO10 ADA PSMB5 SAR1A HERC5 ASB5 PSMA1 UNC93B1 SGK2 ROCK1 FYCO1 BTBD7 MAPK3 CTBS COL6A1 TRAF2 FBXO39 VPS18 FKBP1B SIK2 RRAGD POLI USP7 USP47 KCNS3 HLA-DMA FBXO31 AP3M1 PRSS16 DNASE1 HLA-DOA SLC15A3 LONRF3 FAM9B RNF166 USP46 TYR TP53 MARCHF4 PPIL2 FADD RCHY1 SIRT1 BTD USP8 ATP6V1H MEX3D MYL11 KCTD3 MINDY4B RNF144B KCTD2 ANKIB1 ELOB SCPEP1 PSMA4 CDC23 ANPEP PSMB8 TRIM21 IDS RAB40C FBXO46 RNF183 SESN2 KCTD17 RNF208 PRDX6 USP43 RNF14 ATP6V1F EEA1 RABGEF1 PSMC3IP CTSV PSMC5 RNF138 PSMD6 EEF2K KBTBD2 CUL9 ATXN3L RNF145 TRIM4 TCAF2 TRIM38 HACE1 VASN NOSIP SNAPIN KLHL33 ATP6V1E1 TRIM17 TRAF3 USP30 ZBTB41 ZBTB24 TRIM31 STAM ASAH1 MON1B ZMYND11 KLHL31 BAHD1 USP27X AP1S1 MED8 BAG6 PDGFRB RNF151 TRIM27 RPS27A ISL1 IRF2BP1 RNF222 RNF25 TRIM35 ATG14 FNBP1 HPSE USP13 FBXL6 COMMD4 FBXO41 PHF21A RAMP2 TRIM48 RNFT2 FASLG PELI1 ASB4 P2RY2 CCL18 NUAK1 USP17L23 SPSB2 RNF157 KBTBD11 CTSF NEDD4 TRIP12 ABTB3 CD68 ABCA2 CTSO TRIM61 RNF186 UBE2G1 TCIRG1 USP17L29 STX3 DEPDC5 GAPDH PELI2 RNF185 TRIM36 SKP1 UBR7 COMMD9 USP9Y FBXO28 UBE2V1 LNX2 CTSL ZFYVE26 ZBTB6 COMMD7 UFC1 ACP5 SIAH1 MTMR14 UBE2E3 SLC2A8 ELOA ANKUB1 USP16 DCUN1D4 BNIP1 LAMP2 NAPG RNF126 RNASET2 GNAI1 PEDS1 TP63 RUBCN AP3M2 COP1 BACH2 ATP6V1C1 KCNE2 GPR155 ASB2 PIK3R4 TSPAN8 USP10 POLK SCEL P4HB SLC39A4 CLTCL1 PSMA2 RNF182 HLA-DRB1 CTSG HLA-DMB ATP6V1A IGF2R MNAT1 EIF4G1 ATP11A ATP5F1B COMMD3 FBXO25 VPS33A PSMB11 TTC3 NSD3 RNF215 TRIML1 CST3 DCAF10 UBE2N DCAF11 CCIN RNF114 TRIM3 APOL1 PSMB10 ZFYVE19 FBXW4 RNF20 ERBB2 TRIM74 VHL PSME2 UBE2U HLA-DQB2 TUSC1 RBX1 UBE2Q1 TMUB1 ABCC10 FGB BAZ1A JADE1 GAA RAB40B ARIH2 SPOPL HLA-DQA1 PHF14 KCNA1 DPF1 TRAF3IP2 KCTD11 MARCHF3 TSG101 HECTD4 RHOBTB1 PRICKLE2 ITGA3 CCKAR FBXL4 CFLAR HLA-DPA1 KPTN NPPA ATP6V0B STARD3 CRHBP SRC LAMP3 SPACA3 KCNA2 SLC35F6 SERINC2 CAMK2G TRIM23 USP42 RNF112 TRIM40 ANAPC11 CXCR2 FBXO22 RILP SGK1 LAMTOR5 FBXO33 HSP90AB1 TULP4 SH3RF2 SAE1 FBXL12 USP51 PHF10 KCND2 POLH PRICKLE1 TRIM6-TRIM34 AP4M1 PDC CAMK1D PSMG4 ASB13 PNCK SLC49A4 DNAJB9 BACH1 DOC2A CST7 KCNA6 AKT1 OTUB2 PF4 KLHL34 NACC1 USP28 PSME1 JADE2 RAB40A WDR45 KLHL26 CDC34 MCOLN3 DCAF1 PJA1 UBA2 RNF146 CDKN1A TRIM49B LTF NEURL1 FBXW2 PINK1 TRIM60 ZBTB39 STARD3NL KCNS1 JOSD2 CLCN5 VAMP3 CXCR4 RPS6KB2 MARCHF10 USP17L15 NEMF MINDY1 GGA3 SYTL4 ATP6V1B1 RAD18 ZNF547 DNM2 NEURL1B UBA3 PHF1 SNRK KRTAP5-9 IFITM3 FBXO45 KLHL14 KCNE1 CTSS ARIH1 ZBTB20 CHMP3 UEVLD NAE1 SOCS1 KLHL32 PI4K2A SMPD1 RNF2 TRIM7 RAB2A COA7 UBE2L3 GNB2 LPXN AP1G2 FBXO16 UBA5 TRIM10 BORCS5 EPDR1 PSMF1 TRIM73 SIK1 HAUS7 RNF216 WDTC1 NCKAP1 DPF2 PJA2 SARS2 GLB1 CHID1 PARP1 ANAPC4 RTEL1 VAMP8 CHD4 PIP4P1 MMP13 PTK6 STAMBP PDIA3 KLHL36 ZNRF4 SPSB3 ATP6V1D DNASE2B SLC15A4 FKBP1C SLC66A1 VCPIP1 NAPA MEX3A UBR1 MCOLN1 TESK2 PCGF2 HIC2 THOC5 FBXO2 ZUP1 SPSB4 EIF5A TNIP1 FBH1 TRIML2 KLHL42 NPC1 KCNRG UBE2H HPS4 DCLK1 AMFR RBBP6 TRIM26 TRIM29 BRAP WDR41 SUPT20H COMMD10 LRRC41 UBE2B PEX14 RNF168 CASP1 SH3GL2 ELOC TRIM59 RACK1 ATG5 PPT1 DCAF17 AP1S3 NFX1 LAPTM4A RAPSN GNPTAB UBE2F AP3D1 RELA ZFAND6 ANAPC10 BIN1 FBXL7 TPCN2 PAN2 GPR143 MARCHF8 TRIM77 KCNG1 CASP8 GRID1 PLK3 NDUFA3 TMEM92 BAG3 UNC13D HLA-DRB5 KCNC2 DLC1 MAPK8 FGFR3 FOXO1 PIK3C3 USP17L13 ITFG2 BTBD3 KCNG4 LPL FBXO3 IRF2BPL LAMTOR4 CAND1 RNF135 RNF169 ATG16L2 UBAP2 USP44 PSMA7 ZBTB2 BNIP3 NEURL2 BARD1 MLLT6 RNF39 SH3KBP1 NPLOC4 GNB1 ATG4C PRICKLE4 CTSE USP21 FAU MID1 KDM2B RNF167 IRGM SLC44A2 USP18 CLTA TRIM16 RFPL4A STK33 PPT2 RNFT1 KLHL8 SLC29A3 HERPUD1 FLOT1 DDI1 OTUD4 GIMAP5 EIF3F DZIP3 TRAIP GNB4 HLA-DRA USP4 BAP1 RDH14 HERC6 SPOP VMP1 SLC37A3 ASS1 ZBTB22 PHF19 PSMC1 UBE2D1 AP1M1 PSMD9 TRIM69 RLIM ZBTB44 HERC1 SZT2 MKRN2 TLR3 HDAC6 EIF3H PRCP LZTR1 USP32 CAMKK2 AP1S2 MDM2 KMT2C PSEN2 ZBTB16 PLOD1 OTUD7B LAMTOR2 FSD1L UBE2J1 CISH KLHL1 KLHL30 FBXL20 USP49 UBXN1 CCNF USP15 GTF2H2C PLEKHF1 TRIM34 UCK2 HECW2 NAPSA SKP2 WIPI1 NRG1 PTEN FBXO8 UBE3C SOCS4 PSMD1 FEM1B KCNC3 RNF175 RNF207 ANKRD27 UBQLN2 FLCN UIMC1 PHF12 KCTD19 MGRN1 UBE2O FBXO15 RPTOR HEXB UBE4B ARF1 NSMCE1 NAAA KCTD21 KLHL24 KCTD13 ANK3 ERN1 DEF8 RHOBTB3 ATIC M6PR SIDT2 IFNG UBXN2A CRBN XIAP RCBTB2 USP33 NDUFC2-KCTD14 ATG9B ZC3HC1 GALNS PIAS2 USP37 MIB1 RAB11A SMPD4 PNPLA7 RNF141 MARK1 TRIM42 ENTPD4 TP53INP2 MDM4 KCNA4 USP40 KCTD15 DAPK1 RNF152 NLRC5 TSPAN1 MINDY2 RNF32 FBXO44 HERPUD2 AP3S2 CCNB1IP1 RFPL2 PSMG3 PEA15 MYC ATP6AP1 RAB9A RC3H2 UBAC1 UBA6 UCHL1 MKRN3 UBE2D4 NDFIP2 UBE2Q2 TMEM74 TRIM43 TBK1 USP25 RGS19 TRIM49 ZBTB26 FBXL19 FBXW10 BRPF3 HLA-DOB PCGF6 PSMD8 RNF214 FAF1 GJA1 ASB16 AP3S1 SLC30A2 RAD23A MLST8 HYAL1 TRIM2 ZNF185 PDZRN4 UBQLN1 KLHL10
Column: media-3.xlsx-UBE2D3-KO-Symbol

Paper: PMC10515913 (part 4 of 6)
